Paper: PMC6851846
Source: Rummagene, which extracts columns of genes from supplementary tables. Genes are given as human symbols even where the study used another organism, and not in the table's order.

Column: STEM-37-1293-s001.docx-0-SUPPLEMENTAL_TABLES_Table_S1_Neural_cell_surface_antigens_identified_in_high-throughput_screen
Caption: For cell lines and reagents, see Supporting Information Tables **S7**  Appendix S1: Supporting Information  Click here for additional data file
Genes (60): ABCG2, ALCAM, B3GAT1, BSG, CD151, CD164, CD200, CD24, CD44, CD46, CD47, CD48, CD55, CD58, CD59, CD63, CD81, CD99, CSF3R, CTLA4, CXCR3, CXCR4, ERBB2, F11R, F3, FAS, FUT4, IFNGR1, IGF1R, IL6ST, INSR, ITGA1, ITGA5, ITGA6, ITGAV, ITGB1, ITGB3, KIT, L1CAM, LAMP1, LAMP2, LIFR, LRP1, MCAM, MUC1, NCAM1, NECTIN2, NGFR, NT5E, SELPLG, SEMA4D, SEMA7A, SIRPB1, SLAMF1, TFRC, THY1, TNFRSF13C, TNFRSF1A, TSPAN7, VCAM1

Column: STEM-37-1293-s001.docx-0-SUPPLEMENTAL_TABLES_Table_S1_Neural_cell_surface_antigens_identified_in_high-throughput_screen_1
Caption: For cell lines and reagents, see Supporting Information Tables **S7**  Appendix S1: Supporting Information  Click here for additional data file
Genes (78): ABCG2, ADGRE5, ALCAM, APOE, B3GAT1, B4GALNT1, BSG, CD151, CD164, CD200, CD24, CD44, CD46, CD47, CD48, CD55, CD58, CD59, CD63, CD81, CD99, CSF3R, CTLA4, CXCR2, CXCR3, CXCR4, EGFR, ENG, ERBB2, F11R, F3, FAS, FUT4, HLA-A, HLA-B, HLA-C, IFNGR1, IGF1R, IL6ST, INSR, ITGA1, ITGA2, ITGA3, ITGA4, ITGA5, ITGA6, ITGAV, ITGB1, ITGB3, KIT, L1CAM, LAMP1, LAMP2, LIFR, LRP1, MCAM, MICA, MICB, MUC1, NCAM1, NECTIN2, NGFR, NT5E, PDGFRB, SELPLG, SEMA4D, SEMA7A, SIRPB1, SLAMF1, SLC7A5, TFRC, THY1, TNFRSF13C, TNFRSF1A, TRA, TRB, TSPAN7, VCAM1

Column: STEM-37-1293-s001.docx-1-CD_antigen
Caption: For cell lines and reagents, see Supporting Information Tables **S7**  Appendix S1: Supporting Information  Click here for additional data file
Genes (8): CDH1, CDH2, CXCR5, ITGB4, NRP1, PRNP, PROM1, TLR4

Column: STEM-37-1293-s001.docx-1-Official_Symbol
Caption: For cell lines and reagents, see Supporting Information Tables **S7**  Appendix S1: Supporting Information  Click here for additional data file
Genes (11): CDH1, CDH2, CXCR5, ITGB4, NOTCH1, NOTCH3, NRP1, PRNP, PROM1, SIRPA, TLR4

Column: STEM-37-1293-s001.docx-2-Marker
Caption: For cell lines and reagents, see Supporting Information Tables **S7**  Appendix S1: Supporting Information  Click here for additional data file
Genes (171): ABCB1, ABCG2, ALCAM, ANPEP, B3GAT1, BSG, C5AR1, CCR3, CCR5, CCR6, CCR7, CD109, CD14, CD151, CD163, CD164, CD177, CD180, CD19, CD2, CD200, CD209, CD22, CD226, CD24, CD244, CD27, CD274, CD28, CD33, CD34, CD36, CD37, CD38, CD4, CD40, CD40LG, CD44, CD46, CD47, CD48, CD5, CD53, CD55, CD58, CD59, CD6, CD63, CD69, CD7, CD70, CD72, CD74, CD80, CD81, CD83, CD84, CD86, CD9, CD93, CD99, CDH5, CEACAM8, CR1, CR2, CSF2RA, CSF3R, CTLA4, CXCR1, CXCR3, CXCR4, DPP4, ENTPD1, ERBB2, F11R, F3, FAS, FASLG, FCAR, FCER2, FCGR1A, FLT3, FUT4, GP9, GYPA, ICAM1, ICAM2, ICAM3, ICOS, ICOSLG, IFNGR1, IGF1R, IL10RA, IL12RB1, IL1R2, IL2RB, IL2RG, IL3RA, IL4R, IL6R, IL6ST, IL7R, INSR, ITGA1, ITGA5, ITGA6, ITGAE, ITGB1, ITGB2, ITGB3, ITGB4, KDR, KIR2DS1, KIR3DL1, KIT, KLRB1, KLRD1, KLRK1, L1CAM, LAIR1, LAMP1, LAMP2, LIFR, LILRA5, LRP1, LY9, MCAM, MME, MRC1, MUC1, NCAM1, NCR1, NCR2, NCR3, NECTIN2, NGFR, NT5E, PDCD1, PDCD1LG2, PDGFRA, PECAM1, PLAUR, PSG1, PTGDR2, PTPRC, SDC1, SELE, SELL, SELP, SELPLG, SEMA4D, SEMA7A, SIGLEC7, SIRPB1, SLAMF1, SPN, TFRC, THBD, THY1, TLR2, TNFRSF13B, TNFRSF13C, TNFRSF1A, TNFRSF1B, TNFRSF4, TNFRSF8, TNFRSF9, TNFSF8, TNFSF9, TSPAN7, VCAM1

Column: STEM-37-1293-s001.docx-3-Marker
Caption: For cell lines and reagents, see Supporting Information Tables **S7**  Appendix S1: Supporting Information  Click here for additional data file
Genes (23): ALCAM, B3GAT1, CD151, CD200, CD24, CD44, CDH1, CDH2, CDH5, CXCR4, CXCR5, FUT4, ICAM1, ITGA5, ITGA6, ITGB1, L1CAM, NCAM1, NGFR, PRNP, PROM1, TFRC, VCAM1

Column: STEM-37-1293-s001.docx-6-Antibody
Caption: For cell lines and reagents, see Supporting Information Tables **S7**  Appendix S1: Supporting Information  Click here for additional data file
Genes (37): ACKR3, ALCAM, B3GAT1, BSG, CD151, CD200, CD24, CD44, CD63, CD81, CDH1, CDH2, CDH5, CXCR4, CXCR5, F3, FUT4, ICAM1, ITGA5, ITGA6, ITGB1, ITGB3, ITGB4, KIT, L1CAM, NCAM1, NGFR, NRP1, NT5E, PDCD1, PRNP, PROM1, SDC1, TFRC, THY1, TLR4, VCAM1
